Paper: PMC9104707
Source: Rummagene, which extracts columns of genes from supplementary tables. Genes are given as human symbols even where the study used another organism, and not in the table's order.

Column: supp_gr.275811.121_Supplemental_Table_S11.xlsx-Table_S11-Table_S11_Gold-standard_tumor_suppressor_oncogene
Caption: Supplemental Material
Genes (72): RNF43, EGFR, SF3B1, VHL, EP300, CNOT3, MTOR, GATA3, CDKN2A, KDM5C, FUBP1, IDH1, NF1, MEN1, CREBBP, ATM, CDKN1B, FAT1, PTEN, GNAS, HRAS, NRAS, FGFR2, PIK3CA, SMARCA4, CASP8, RAC1, PIK3R1, APC, KDM6A, IDH2, TET2, CHD4, FBXW7, NF2, MAPK1, STAG2, RB1, BAP1, TGFBR2, KEAP1, CDH1, CYLD, ACVR1B, NFE2L2, SMAD4, SETD2, ARID1B, KRAS, CDK12, TP53, LZTR1, PBRM1, CEBPA, STK11, U2AF1, ASXL1, B2M, ARID1A, BCOR, BRAF, BRCA1, ATRX, CTCF, ARID2, DNMT3A, SMAD2, CTNNB1, RBM10, DDX3X, MLH1, ZFHX3

Column: supp_gr.275811.121_Supplemental_Table_S12.xlsx-Table_S12-Unnamed_2
Caption: Supplemental Material
Genes (234): C1orf105, DEGS2, KHDC4, CALR, IFFO1, PABIR1, BRAF, AASDH, NFE2L2, RHEB, RNASE1, FMN1, ATP1A4, INHA, OR51A4, OR13D1, CDH11, CIC, ZNF727, UBR3, NRAS, LZTR1, GPBP1L1, RCN1, COL8A1, MYB, USP8, SOX17, CXCR4, HEY1, VASH2, SLC2A5, ZG16B, MTOR, LYG2, KRAS, SORCS1, RFC2, ARHGAP5, C3, ACVR1B, XIRP2, LAMTOR4, NOSTRIN, DCAF12, SLC26A9, CACNA1D, PIK3CA, ACTG1, CEP192, ZNF471, RGL2, SGSM3, WNT5A, PTPN11, LIN7A, C21orf91, MAP2K1, TRAT1, FBXL17, KMT2D, PPFIBP2, TSLIG3C, FOXJ3, AADACL3, SMAD4, UBE2L3, MEPCE, IDH2, HS6ST1, INMT, ACER1, TP53BP1, SLC25A2, SPOP, REV3L, TOM1, CDK2AP2, ACVR1, CTNNB1, CISD1, SARS2, RNF144B, OR3A3, PCDHB2, ATF7IP, PPM1D, PPP2R2B, ZNF211, COL4A4, AKT1, MLLT10, PSMA2, MIPOL1, RPS2, ERBB2, FBXW7, RAB20, IDH1, CHD4, OLAH, FGF8, KLHL33, CHMP1B, KCTD8, HIF1A, TSPOAP1, STAU2, MAP2K2, NOL12, MEX3C, PRKACA, COL4A3, DYNAP, NDUFA10, CDK4, ALK, LGALSL, ZNF292, EGFR, IKBKB, ST3GAL3, EEF1A1, SPAM1, ATM, BCL6, ZNF814, TRPC4AP, MYD88, NUTM1, CYB5A, AMY2A, TEP1, PDGFRA, COL2A1, SF3B1, PIMREG, MAP3K7CL, CBFB, DDX50, NRIP1, PPP6C, KIF21A, SMTN, XAB2, CSMD3, PURG, MICU3, STAT3, LAMA2, LAIR1, PPP1R1A, HTR1E, CD79B, DEAF1, DNMT3A, MET, ACO2, KIT, POLQ, DYRK1A, DDX6, ZBTB20, CYP7A1, SLC17A7, KEAP1, EFHD1, RFWD3, RBP1, LIMD1, LAMA4, FGFR2, FOXA1, UPF2, CDK12, RANBP2, WDR43, PCGF2, RET, CCNA2, POU4F1, DPH2, TSC22D1, CCDC82, SOS2, COL19A1, PREX2, HRAS, TTC28, PDE10A, HAX1, ZNF862, SPARC, OR10G9, OR4K5, DACH1, WSCD1, UBE2V1, RAC1, UFSP2, TRRAP, HASPIN, AK9, SLC13A1, LHX9, ZNF180, CSF3R, CHD8, KLF5, RAB11FIP5, XPO1, GNAS, SAG, ABL1, CARD11, FLT3, MFSD11, TNFRSF10C, PLCL1, DPPA3, ERBB3, ZFAND3, GJD2, RASGEF1C, JAK2, IRX2, MPL, GATA2, CEL, DYDC2, DDR2, CDK5RAP1, ERCC5, MAPK1

Column: supp_gr.275811.121_Supplemental_Table_S6.xlsx-Table_S6-Table_S6_Candidate_driver_genes_for_the_MC3_version_of_the_TCGA_data
Caption: Supplemental Material
Genes (1419): TAP2, ZNF80, MYEF2, LARP7, CCND1, ARL6IP1, GPR151, FUBP3, MSTO1, NLRC5, RCBTB1, UPF2, KMT2C, SRRM2, HOXD11, ZNF28, CCDC83, OR2L8, BEX3, ILDR2, CALCA, MAL2, JAK2, F13A1, TAF1, ZBED2, SMIM15, TPD52, EZH1, PHF20L1, PUM2, EPB41L4A, MAPK1, SLCO1C1, ZNF432, PIK3R2, MRPL48, DARS1, AP3B1, ZNF740, BRD1, ATF6, PRKAR1A, FAM228A, OR4L1, KLHL14, NAF1, ROCK2, ZNF19, CEP76, TAS2R9, CEP83, DCC, CIAO2A, PSMA8, FMR1, ZNF800, FETUB, CASP7, CDKL2, TTC21B, CPSF6, CCL11, POT1, MTNAP1, CFHR4, DIO2, CHEK2, PACC1, PRXL2A, ZBTB7B, ZMYM3, SORT1, CASP1, SH3RF3, STAU2, BCL10, ANKHD1-EIF4EBP3, DBX2, GUSB, EFNA3, REG1A, ZDHHC2, DDX20, MINDY2, LCA5, FAM81A, OR10AG1, FSCB, SLCO4C1, RUNX1, RB1, CSNK1A1, HERC4, MTMR10, CYLC2, SVEP1, ASCL3, ZNF691, RBM46, FAT1, GFOD2, HMCN1, DSC3, KLF16, UBE2J2, GTF3C3, RPGRIP1L, MALL, GJA1, RXFP2, PIAS1, CD72, NF2, ZBTB25, SOX21, DCX, RASAL2, RAE1, CEP19, MYH9, SPEN, FAM13B, COL11A1, SLC16A1, FIGNL1, MISO1, DBP, TRIM48, OR6P1, GTPBP4, HDGF, TAF5, ART4, EGFR, VHL, KIF13B, GATA3, NPHS2, C1orf146, KDM5C, MRE11, FAM184A, BIN3, LATS2, U2AF1, SPEM1, SNX27, INMT, OR8K5, SOS2, CSNK2A1, KRTAP26-1, TMF1, CCDC90B, XPO4, FSIP1, TSC22D1, CEP170B, UGT2A3, PURA, AMER3, NKX3-1, ESRP2, SCAF4, SMC6, DYRK3, STAMBPL1, RCAN3, IFT46, ATPAF1, IDH2, LY6G5C, FGF20, DENND1B, EPRS1, DUSP16, TLE5, SLC25A34, SCLT1, RP9, RAPGEF6, LIN28A, MUC7, ARHGAP5, PI4K2A, TMEM68, IL15, ACVR2A, OBI1, LEFTY1, STAG2, DSPP, ADAM22, EIF2AK1, NFX1, CCPG1, ITGA9, CREBBP, LIN7A, FGFR3, TYW3, ROBO1, CCR8, IGFL3, SLC6A15, STPG2, TCTN3, CROT, SMARCA4, PTPN11, NT5DC1, MOGAT1, HAX1, ADPRM, POU3F1, CCDC39, ISX, USP26, SSH2, MB21D2, GALNTL5, SLC17A9, FOXK1, ZNF705D, SF3B6, MAP7D3, SLC23A2, BLTP3B, ZNF585B, GABRA1, PPP3CA, TSC2, TWIST1, NAP1L1, OPN1LW, KMT2D, DAZAP1, DNAH8, KLF13, ST6GALNAC3, ZNF679, GATA6, CHRNA6, ETV6, SLC7A13, CREB5, E2F5, PLOD3, TTPA, POLQ, CRB2, RBAK, SLC9C2, JAK1, TRAK2, FRA10AC1, UGT2A1, NECTIN3, LARP4, SLC9B1, FDCSP, WBP4, ZNF440, CUEDC2, WDR45B, IL6ST, OFD1, RHOA, TBC1D23, RARS2, METTL14, RANBP9, XPO6, DHRS7C, SF3B1, DPCD, KCTD9, TARS1, WDR17, KCNJ3, RFX6, CYP4V2, SERGEF, NUCB2, UPF3A, PRDM1, TGFBR1, ACTR2, SLC17A5, NIBAN2, OSBPL2, AASS, KHDC4, SETD2, KHDRBS2, SMC4, SMAD3, NACA, ATAD2, ZFP36L2, NEK9, TRIOBP, OR10G8, GCFC2, GRIP1, KDF1, ATP9B, DYRK1A, DIS3L, RNASEH2B, PPP1R9A, G3BP2, VAMP1, DHX9, INTS12, POLR3B, COL9A2, MSX2, TENT4B, GUCY2C, KLC1, FMO3, FAM133A, OMA1, GPATCH2, ZPBP, FPR3, HAND2, CDC7, LYRM4, MCTP1, BRSK1, MSH2, BCOR, CEP290, CEP112, CD58, LACTB, UBE2E3, COPS9, MAX, ZNF14, PTPN3, TBC1D10A, PRR16, PPP2R2A, CCDC88A, ZNF234, METTL24, FCHO1, HLA-A, IL23R, TP53BP2, ENPP3, CPO, IFRD1, SULT1C2, ZNF677, PDE3A, RPL5, ACTR8, MUCL3, CRYBG3, ASXL2, LRP12, RBL2, ROMO1, FILIP1L, ARID2, SPRR1A, NKAPL, RAD50, DMC1, MYBPC1, ATM, MIA2, WDR75, B3GNT4, QTRT2, FOXJ3, KLRC3, H4C3, SNX7, HSD11B1, TCERG1, PAPSS2, PHF14, JMJD1C, GTF2I, XBP1, RHBDD1, COL4A3, PNISR, FABP2, ZNF136, AREG, KANSL1, IL9R, SCAF11, SYBU, DICER1, MAML2, IRF2, BTBD7, CCDC93, BRD7, SPOP, CTCF, ARL2, BACE2, FOXA1, FBXO11, MAN1A2, ELAPOR2, C3orf38, EHBP1, PRPF38B, FCHO2, DCTN5, YTHDF2, SMARCB1, DCAF7, CFH, HFM1, ZCCHC24, COL4A4, ARID1A, LPCAT4, CUX1, MSL3, NGLY1, PAXBP1, MMP10, TCF12, NBN, CYP2C18, FAM167A, RIPPLY2, RPGR, ABCA5, TASOR, ZNF292, YLPM1, MTF2, SETD5, SETDB2, HSPH1, ZNF684, BMPR1A, CAT, NBEAL1, CLEC2L, TEPSIN, TOP2A, STOML3, USP28, IBTK, SMAD4, SENP7, CEBPA, DENND6A, TMA16, TXNIP, WNK3, CDCA2, DIAPH2, MYT1, PEA15, AGAP6, PKIB, WTIP, NPS, SMURF2, KEAP1, DNAJC24, KANSL1L, CARNMT1, GTSE1, NBEA, RGS22, RASSF9, PKLR, INTS8, ZNF492, CHD4, SEC24D, CEP63, POLR2C, GPR22, GLOD4, ALAD, VPS35, GTF3C2, CIC, LRRC19, ZP4, RBBP6, MAP3K13, GPR161, TSGA10, QKI, CSMD3, TSC1, VPS13C, OR4K1, GIGYF2, SLC16A9, AKT1, ABCD3, CASP8, MORN3, PGM2L1, IDE, PIH1D1, RLF, TAS2R46, ZNF619, CEP20, ZMYM2, PSIP1, RASSF8, KDM3B, CYP1A1, MSH6, POLA2, TUSC2, MYOCD, RNMT, KIT, BRAF, CFAP47, WTAP, UBXN6, ZIC5, PBRM1, EIF2A, NEBL, RAI14, MBNL1, MEN1, SYCP1, OR51I2, CLSTN2, EIF4G3, NOBOX, USP30, STK11, BRWD3, MAN1C1, ZNF37A, MTREX, ERCC2, SMIM11, DDHD1, MEX3D, C2CD5, NF1, FBXO45, PRKCI, KRTAP12-2, RNF38, ELF4, FAM78B, PDE3B, ZFP57, GPATCH11, ZBTB47, TENT2, BLTP1, ZNF226, BAZ1A, ZNF644, ROCK1, TBC1D12, CCDC102B, CYP3A7, KCTD3, ZBED5, EEF1A1, MGAT5, COX7C, CPEB2, POLD3, MLH1, MMADHC, PARD6G, MAP1LC3A, CLDN5, CD1E, MSX1, METTL2A, HNRNPUL1, AGBL3, ZNF583, OTX2, GAGE2C, AFF1, C19orf44, ERLIN2, ZNF750, CDC25C, HEATR5B, BCL2L11, FNDC3A, RTF1, PLAC1, SPAG7, RFC5, MARK2, IQCK, HLA-DMA, TCEAL5, SCAND3, YY1, LARP1B, DEFB112, PABIR1, KRTAP3-1, THUMPD1, FOXC1, STK3, SMARCC1, CUL4B, SOX17, HNRNPCL1, PPBP, R3HDM2, PHF3, SLC22A23, C1GALT1, OCIAD1, ATP6V1B2, MUC4, TOR1AIP1, C1QL3, HHLA2, ESRP1, HTN1, TGIF2, CREB3, PABPN1, RBM45, F13B, LSM14A, ZFX, DDOST, REST, COX8C, DHRS7, GOLGA7B, CHGB, HECA, EAF2, ELF3, ZNF180, MEIG1, TBK1, CSDE1, MED6, NR3C1, SMG1, ARHGAP27, SAMTOR, CCDC146, PRSS35, PALS1, MSI1, SLC25A24, TNP1, SCAF8, ETS1, CCDC73, CDC25B, GNG2, HS3ST3A1, COL5A2, DACH1, SLTM, ATP11B, KLHDC1, VIRMA, RHEB, RAD18, KMT2A, AREL1, WT1, DOCK11, BCL9L, TGFBR2, RPS6KA6, GABBR2, ST8SIA6, ALG10, UBXN4, GRB14, CNOT1, MVB12B, ACOT13, CCDC158, CRYAA, ZBTB17, NELFE, CDKN1B, CEP135, MMP1, SUN5, DYNC2H1, ZXDA, ZNF829, RXRA, WDR59, ZNHIT6, PPFIA1, FOXB1, AVEN, METTL1, OSBPL1A, PDGFA, GEMIN2, SPINK5, AK5, CTAGE6, COL19A1, CFAP100, IFNA8, BAP1, PIK3R3, DPPA3, HOMER2, HCFC2, CHD8, APCS, CCAR1, RNF43, CENPA, ANKEF1, FOXQ1, SLITRK4, BAIAP2L1, CTNNB1, ZC3H13, TFAM, RTKN2, FOXE1, MMP16, ZFP14, DEUP1, KRAS, PGRMC2, DDX3X, CLSTN1, RBM18, PLAAT1, PHLDA3, ANKRD30B, BIVM-ERCC5, GDA, LACC1, ASB6, DYM, ERCC5, GXYLT1, WDR77, AK9, HSPA4L, CZIB, PTPN22, FAM174B, CDC14A, TRIM51, FBXW7, ICE1, LTV1, SP8, MYBPH, TNFSF13B, FGF7, WDR31, CRLS1, GSK3B, NKX6-1, FOXF2, ANKRA2, ZBTB20, ECE1, MRPL40, ATF7IP, PARP14, GCC2, GH2, SOX2, SAFB, ZNF75D, LNPK, MAP2K1, UCK2, PARD3B, BTBD8, THOC1, LIPI, CRADD, RFC1, EN2, ST13, SLF1, TAMM41, VSTM4, IGLL1, PGR, COL21A1, PARP16, TGIF2-RAB5IF, E2F7, FUBP1, GLRX2, NSD1, PLD5, CILP, RASA1, ZNF727, HOXA4, DDX50, GPRASP1, RPL22, AXIN1, SLC7A8, ATAD2B, ATRX, PLEKHA6, ACTRT3, HS3ST4, GEN1, UBE2K, OSBPL10, GGNBP2, LRBA, NUP155, UPRT, NONO, MRTFA, SHANK1, RALA, ESCO1, IARS2, COX7A2L, SEL1L2, EMB, HTN3, AMY2A, PCNX4, BICDL1, CACUL1, SSR4, CUL3, ZC3H6, RRAS2, CISH, FAM216A, FREY1, EPHA2, FGFR2, GDAP2, MIOX, TUB, NUCKS1, ZFP90, CDK13, TINAG, BTG3, STK26, CERS2, IWS1, NUP107, FBXL5, MAST4, NOP58, TTC14, GPATCH8, FNIP1, CFAP276, MRPS31, UBE2V2, TRDN, APC, POU3F3, KRTAP22-1, SPRED3, TUSC3, HMG20A, ZNF674, POLR2F, LNX2, EPS8, ANAPC15, ATXN2, ARID1B, ARIH2, CCSER1, DDX42, SHB, GNAI2, HMGN5, TIGD7, CCDC77, TIGIT, DNAJC2, ZFHX3, CTAGE1, ZNF367, CAPS2, SMIM21, PPY, ANKRD30A, DCLK1, EPS15, CGGBP1, WDR55, HNRNPD, CXorf38, HRAS, IDH1, TRIP6, PPP3R2, THRAP3, CNOT9, NCR3, SH3GLB2, AKR1B15, SLC22A16, MCM9, CD34, KPNA3, PRKAA2, TMEM207, PIGU, REEP6, SSX2IP, NETO2, ELAVL1, DHX29, RARG, CWC22, CFHR3, MBD1, CCN6, SOX9, IL32, C14orf39, LDLRAD4, MEX3C, LRRTM2, RETSAT, TBCCD1, MUC17, HOOK1, SYTL5, CSNK1G1, MAD2L1, MEPCE, SIN3A, RSBN1, CMAS, RUFY1, IFFO1, NAV1, PDK4, PPP1R36, CDC73, ACVR1B, CNBD1, TNFRSF10B, ADAM30, CCDC82, TNNT2, RBM48, TP53BP1, DDX17, MAGEE1, CCDC181, NIT2, PRPH2, EXD1, RIC3, ASPM, TPRKB, ZNF428, PLA2G7, ALDH1L1, BMS1, GNA11, PNMA3, NEUROD4, HIVEP1, COL25A1, SZT2, FCGR2B, CTH, MGA, NAV3, CLINT1, CCDC160, DSTN, RAB3GAP1, OR4D5, COL10A1, NOSTRIN, BCAT1, COPS2, MCM3, AJUBA, JUND, SLC25A33, MRPL47, CDKN2A, HIVEP2, SLC22A3, ACSM2B, TVP23A, LIN9, SOWAHB, COL13A1, NTS, MORC4, ZNF354B, HOXD3, LSM11, IL15RA, OAS2, ALG5, GFM1, TRAT1, FAAH2, TXNDC2, TMCO5A, ZNF211, SCYL3, TBX3, EDNRB, USP12, PDZRN4, INTS13, AGGF1, CCDC66, NCOR1, ABCB10, PNPLA8, ARID4B, ELOA, MED23, SRSF9, HTR1E, ZFP91, PURG, CDC37L1, OSGEPL1, SRP68, CLYBL, MYBL1, SAMD10, CHTOP, HBD, TNPO1, SHC3, GOLGA1, OLFM3, ZNF484, TUBB3, TFRC, AMBRA1, DNAI4, ACP6, B2M, EPAS1, COL4A6, UQCRB, DDX60L, SFPQ, MAEL, RESF1, LRRIQ1, GPS2, NUP88, RBBP4, ZNF568, CEACAM7, PPARGC1A, OTUD3, NDUFS7, MAP2K4, MAP3K1, MYCN, RAD54B, DPP10, COL28A1, SVBP, MAGEB3, HOXB1, EPHA5, PPM1D, UNCX, CLEC2B, SIRT1, KCMF1, CYP3A7-CYP3A51P, FAXDC2, PAX1, SSX3, GGT6, LRP1, SLAIN1, SOX6, PLAAT5, CTIF, PNLIP, CEP350, C10orf90, SLC25A21, EXOSC9, TBL1XR1, HMMR, ASTN2, MED13L, RBM27, NPR3, CKS2, SHISA4, PGLYRP1, CAPZA3, PIK3CA, RSL1D1, QRICH1, TNIP3, ETAA1, UTY, GOLGA5, TMEM255A, GOLIM4, UBE2Q1, TFDP1, BAAT, HOXA11, CTNND1, CETN3, SMTN, NOTCH2, NFE2L2, TEX15, PHF21A, COL12A1, ZNF701, SMAP1, PLCZ1, STYX, OR11H1, ARID5B, VEGFA, DEPDC5, SLC6A12, DYNAP, BAZ2A, CLIC6, BCHE, KLF5, AGK, PTEN, JDP2, DHX57, TBC1D3B, PPP2R5B, SLC5A8, RCC2, NOTCH1, CBFB, CFAP44, DELE1, GNAQ, TMEM65, ATP12A, KIAA0586, PRPSAP1, TXNL1, TMEM64, ZNRF3, BRWD1, PCDH7, RPL18A, ZNF875, SPZ1, PARL, CDON, RMDN1, MMRN1, TTLL7, HDAC3, NAA15, RSRP1, MRPL41, FGF2, ATG4C, DNAJC5, SUDS3, MRPL46, ATXN2L, RBM10, GCSH, SLC25A46, TAB2, RAD51C, IQCF2, HSP90AA1, CASC3, CALHM6, FBXL17, SCAPER, GRIK2, COL16A1, NOLC1, RGS4, PCDHGA10, ATAD5, MICU3, CBL, PHLPP1, SLC67A2, DHX16, PTTG1, ERBB3, TBP, GML, ONECUT3, SMC5, FAM117B, AHI1, PROSER1, SPAST, CYSLTR2, JPH1, CDK12, SERP1, UTP6, NSG1, GPATCH2L, RARRES2, BCAP31, KMT2B, HAUS1, SRSF4, SDE2, SELL, HNRNPAB, RCOR3, DGKB, ZNF174, NRAS, UIMC1, SOCS5, E2F1, TGIF1, ANKHD1, TENT5D, ZNF483, ATP6V0E1, SEC23B, TCF7L2, OLA1, PLXNC1, CHD2, CDH1, PPP2R1A, FOXA2, SYNJ2BP, HSPA12B, CASQ2, KIAA0408, KARS1, ASXL1, KAT2B, FER, PPP4R2, CFAP58, PYHIN1, SLC6A13, BHLHE40, KCNB2, ZNF777, FBXO5, SMAD2, THOC7, ABL2, PCGF2, TEX26, SPRY3, MORC3, CDH10, PKN2, SLC25A42, CTNNA1, INPP4B, NSUN6, RAC1, FOXG1, TCF4, DST, MTOR, PUS7, NIPBL, SLC40A1, PTGR2, RARA, ZNF451, TRAPPC3, MAP2K7, EFR3A, KDM6A, RASA2, HOXA10, KCNK17, AMER1, ANKRD34A, EMID1, PPP2R3C, TCHP, TPR, DGKQ, ZNF347, MYB, MTRF1, HACD1, HTR2C, AQP2, CACNA1A, UBXN1, ZSCAN5A, ZRANB3, PIBF1, LYSMD3, GAMT, PPIG, YBX2, RALGPS2, PAN3, PACRG, SYCP2, HLA-B, IFNGR1, PPIL6, FOXF1, TP53, CYB5A, SSH3, ARHGAP35, LRTM2, PAX5, LATS1, ING1, UXS1, RSRC1, NSUN7, POLE, OR4C11, EIF1AX, RALYL, ZAR1, PRSS50, ELL2, EIF4EBP2, KAT8, SRCAP, CCHCR1, GRSF1, ERBB2, DORIP1, H1-4, MAGEB1, DNAJC1, RPS6KA3, PDE10A, RAB3GAP2, BRCA1, EIF2AK3, CNTLN, GPATCH1, SF1, RIT1, NPAT, CYLD, PPFIA2, CDKN1A, C1QTNF9B, MYSM1, RABEP1, EP300, IL7R, ALDH5A1, PPP6C, PCBP1, UBQLN2, SPACA1, RNASEL, OPALIN, TRIM37, GLRX3, QSER1, SPATA22, AGPAT5, N4BP2, ZFAND4, NRIP1, PRICKLE3, GIPC2, CDC42EP1, MTFR1, TPST1, TTK, MED8, NT5C1B-RDH14, CMTR2, PIK3R1

Column: supp_gr.275811.121_Supplemental_Table_S14.xlsx-Table_S14-Table_S14_CI_predicted_oncogenes
Caption: Supplemental Material
Genes (70): KIF21A, KHDC4, MICU3, HS6ST1, CEL, DACH2, FOXJ3, CSMD3, UPF2, DDX50, NRIP1, ZBTB20, COL4A3, SMTN, ARHGAP5, ZNF727, LAMTOR2, SLC25A2, PABIR1, HTR1E, PDE10A, RBP1, COL8A1, SOS2, ATF7IP, TEP1, PURG, KLF5, COL4A4, INMT, HECTD4, FBXL17, AK9, REV3L, PPP2R2B, TSLIG3C, MSL3, ACTG1, DCX, NOSTRIN, PLCL1, EIF1AX, LIN7A, CCDC82, RGL2, MEPCE, TSC22D1, DYRK1A, OR13D1, CNOT9, EEF1A1, POU4F1, MEX3C, MARCHF11, TRAT1, STAU2, ZNF814, DACH1, ZNF211, NONO, DYNAP, SMARCA1, IFFO1, COL19A1, NDUFA10, OR51A4, ASB11, HAX1, PCGF2, ZNF862

Column: supp_gr.275811.121_Supplemental_Table_S4.xlsx-Table_S4-Table_S4_Gold-standard_cancer_genes
Caption: Supplemental Material
Genes (460): ARID2, TP53BP1, FGFBP1, B2M, MPL, TXNDC8, RAD21, H4C5, ARID5B, PTPRK, KCNV1, PTPRT, MAP2K2, PCBP1, RET, TRIM23, RAB40A, ACVR1B, LEF1, CCDC6, FOXA2, ALKBH6, ALPK2, MYC, BHMT2, BCORL1, RTP1, GATA2, EPAS1, TP63, AZGP1, CD79B, SPEN, PPP2R1A, GNA13, IRF6, NF2, HSP90AB1, RXRA, NPM1, CSF3R, GUSB, THUMPD3, ERBB2, CTCF, ADGRB1, SEPTIN12, SNX25, NAV3, GATA1, RIT1, PTK6, ATRX, ACVR2B, SOX9, CNBD1, CTNNB1, CDKN2C, KCNS2, USP9X, OSTN, HNF1A, TGFBR2, PSPH, ALK, UBR5, QKI, MTOR, NFKBIE, H3C2, CHEK2, LZTR1, FZD6, PTCH1, ERBB4, ZFP36L1, MPO, RASA1, CD70, TPX2, SACS, MICAL2, BABAM2, KMT2A, FAT4, TNFAIP3, CAPN5, KCNMB2, RERE, DDX3X, THRA, HRAS, GOT1, NCOR1, SMARCD1, SGK1, AXIN1, PLCG2, KLHL8, OR4A16, CUX1, CDKN1A, NSD1, USP28, OR52N1, HLA-DRB1, ADNP, TSC1, COL14A1, KMT2C, SOX17, PIK3R1, IDH1, AKT1, NOTCH1, IRF4, AJUBA, HPS3, TENT5C, GATA3, CASP8, FOXQ1, SRC, SF3B1, EPHB6, SELP, FAT1, BCL10, CAP2, GNB1, ITGB7, ARID1B, DNMT3A, COL5A1, SMAD3, HIF1A, SRSF2, PDAP1, ERBB3, ESR1, AXIN2, BAP1, NUP210L, PREX2, MYCN, SMAD4, PHF6, H2BC5, CHD4, PIK3CG, POT1, CDC27, WIPI1, MSH2, WHR1, FLG, SLC26A3, ZNRF3, WASF3, MYD88, INTS12, NOTCH2, NRAS, FBXO11, ZRANB3, TET2, CIMIP2A, PHACTR4, B4GALT3, PSMC4, PBRM1, WWC2, MAP2K1, BCOR, NCOR2, GNA11, CDKN1B, AR, DENND3, CHD8, ELF3, KDM5C, CEP76, SMARCA4, CXCR4, ACVR2A, TTLL9, KEAP1, PRKACA, DROSHA, CBFB, POLE, NTN4, MYB, PAX5, EP300, RSBN1L, OMA1, ZFHX3, VEZF1, SETBP1, APC, TRAF3, ZC3H13, LRRK2, SMO, TAF1, KIT, LIFR, MCPH1, FGFR2, CDK4, TSHZ2, BCL2, BRCA2, SEPTIN14, RUNX1, STAG2, COL2A1, CPA6, POU2F2, ARID1A, FOXL2, FGFR3, EPHA3, H1-2, RPL10, ATP1A1, FAS, FUBP1, SMC1A, HGF, RPS15, EGR3, CACNA1D, PIK3CA, INPPL1, PDGFRA, H3-5, STAT3, MAPK8IP1, SLC4A5, TBC1D12, DICER1, MAP4K3, BTK, SMAD2, MEN1, GPS2, ATM, SDHA, ZNF302, SOCS1, ZNF180, EIF2S2, DDR2, DNMT1, NFE2L3, GNPTAB, TNFRSF14, H1-4, ZNF620, EZR, DNER, APOL2, MSH6, AMER1, MYOD1, MECOM, OXR1, MED23, ACVR1, CBL, EIF4A2, XPO1, MAPK1, EGFR, ECT2L, PTPN13, ING1, IL7R, MGA, JAK2, POLQ, EZH1, ZNF483, NMD3, DIS3, SETD2, RB1, TRAF7, OTUD7A, ZNF750, CBLB, PPM1D, ASAP1, CRLF2, ID3, ETNK1, ANK3, H3-3A, MUC17, IKBKB, SMC3, AFDN, RPS2, PTPN11, STK11, HLA-A, SH2B3, BIRC3, MXRA5, MAP2K4, TCP11L2, ACO1, USP8, BCL6, TENT4B, SIRT4, SIN3A, DNAJC11, DNAH12, IPO7, MB21D2, PRX, CARD11, DDX5, CDC73, KLF6, KMT2B, CCDC120, PRDM1, CUL4B, RPL22, TSHZ3, KLF4, PRKCD, ITPKB, MAP3K1, PRKAR1A, BRAF, PDCD2L, GRIN2A, CCND1, WT1, ABL1, RHEB, TCF7L2, LCTL, CNKSR1, PHOX2B, ELOC, FGFR4, CDH1, PTPRB, MORC4, TRRAP, NBPF1, NF1, LELP1, POU2AF1, CEBPA, SLC44A3, ASXL2, MYOCD, C3orf70, RBM10, KCNJ5, FBXW7, RPL5, TIMM17A, VHL, TBL1XR1, MBD1, JAK3, IDH2, FLT3, SERPINB13, RHOA, KMT2D, ODAM, TP53, ARHGAP35, PRDM5, CYLD, BCLAF1, PTPRC, CALR, LRP1B, SPOP, RSPO2, PPP6C, CDK12, DAXX, U2AF1, STX2, MLH1, ZRSR2, MET, CNOT3, TDRD10, H3-3B, EPHA2, KPNA4, ASXL1, SPRED1, CSF1R, TRIP12, CDKN2A, JAK1, ZNF471, TLR4, MAX, STAT5B, BRCA1, WNT11, SETDB1, RAC1, KDR, XIRP2, EPPK1, RNF43, TBX3, INO80, PDSS2, SLC1A3, GNAQ, DHCR7, TNF, ATP5F1B, CIC, NT5C2, GNAS, CD1D, PRKCI, TSHR, ERCC2, NAALADL2, MED12, FRMD7, KRAS, TSC2, PTEN, NFE2L2, ANO1, CREBBP, KEL, DNM2, COL5A3, KDM6A, DIAPH1, FOXA1, PLCG1, SOS1, HLA-B, TRA2B, TAP1, EZH2, SMARCB1, ATR

Column: supp_gr.275811.121_Supplemental_Table_S13.xlsx-Table_S13-Table_S13_HNSC_CI_predictions
Caption: Supplemental Material
Genes (45): OR2T35, KMT2D, AHDC1, PDZRN4, NSD1, FBXW7, NF2, JPH1, HRAS, C12orf42, CDKN2A, FFAR2, CYLD, KDF1, PIK3CA, VAMP1, KMT2B, EPHA2, HNRNPUL1, RB1, TGFBR2, CREBBP, SCAF4, SLC2A13, CUL3, RASA1, NOTCH2, FNBP4, MAPK1, NOTCH1, CD300E, ZNF750, NFE2L2, HLA-B, THSD7A, MYH9, RAC1, EP300, UPF2, CASP8, FAT1, ARID2, TP53, PTEN, AJUBA

Column: supp_gr.275811.121_Supplemental_Table_S5.xlsx-Table_S5-Table_S5_460_candidate_drivers
Caption: Supplemental Material
Genes (455): BCOR, PSMC6, JAK2, CETN3, CCAR1, FAAH2, CIC, CEBPA, LAMTOR2, REG3G, REG1A, BRCA2, TP53, IQCK, NTS, SLC16A10, MSX2, FBXL17, RPL5, CRYBG3, FGF6, E2F1, TAF4, RB1CC1, PPP4R1, TIMD4, CSF3R, ZFX, PIK3CA, DACH2, TSC1, USP28, CEL, MARK2, MEX3C, HAX1, USP46, VWC2, THRAP3, BRAF, MARCHF11, ATF7IP, PER3, CCDC82, MYH9, COL25A1, BIVM, CFHR4, TEP1, ZNF493, TSC22D1, PCDHB10, INPP4A, LDAH, COL4A3, TRAT1, LGALS2, KHDC4, MMP2, SCAF4, STAT2, INPPL1, COL16A1, ASH1L, ARID2, DCDC2, BAP1, SIX5, RUNX1, GPRASP1, EIF2S2, TUBGCP5, USP9X, TCF12, HMGB2, MTFR1L, PSIP1, SLC25A2, STAG2, DYTN, FOXJ3, RBBP6, NOTCH1, HRAS, NONO, PTPN14, PNMA3, CEP19, RNF43, FOXQ1, MAEL, TARBP2, SMAD2, ZRANB3, APOO, FOXP1, CLSTN2, RPL22, BRD7, RO60, KIF21A, FOXA2, RAD21, PBRM1, NCOR1, SOX9, RGL2, ZFHX3, CLEC4M, CDH1, DDX17, HRCT1, FNBP4, POLQ, RUNX1T1, CLOCK, SACK1B, AMER1, MUC7, IDH1, ARHGAP5, APOH, OR4A16, PTEN, SMARCC2, ESRP1, SPZ1, RLF, GALNT7, SHISA4, DYRK1A, KLF5, LATS1, CPEB2, PDXK, TBC1D4, MYB, EPHA2, SPOP, DNMT3A, HOXB9, SLC25A30, MAP2K4, CADM4, UBQLN2, TET2, MED23, FBXW7, TM9SF3, GRM1, SLC27A5, NOSTRIN, SP4, DYNAP, DENND6A, CREBBP, AJUBA, ASPA, NOTCH2, CFAP276, NDUFA10, OR2T3, ZNF750, RBAK, IRF3, SLC40A1, PPP2R1A, ZNF668, TGFBR2, KEAP1, PURG, COL28A1, MCTP1, MSH6, THBS3, SOX17, HEPACAM2, RGS22, TLE1, MAP3K13, DACH1, NCKAP5L, WT1, KLHL8, ACVR2A, NPTXR, CNOT3, GALNTL5, MAX, DCX, OLAH, PLEKHA6, PTPN12, RTKN2, GUSB, AGTR1, ACVR1B, CHEK2, DMC1, TBL1XR1, SLC2A13, TNRC6C, BMF, OR5M3, MICU3, CTNNB1, KCTD3, PCLO, KLF3, KMT2A, TSC2, OR2M3, SMARCA2, FGFR2, LMAN1, ZNF75D, VAMP1, TFDP1, HECTD4, PRSS58, CCPG1, NDUFA5, CD300E, NR1D2, FUBP1, IL33R, PDE10A, CTCF, KDM5C, MDFIC, BCL2L11, ARID1B, ACTG1, HLA-B, REV3L, OR51A4, TGIF1, PRR5L, RELCH, THSD7A, EPHA5, SOS2, TBX3, HPGDS, PABIR1, MEN1, IFFO1, MTOR, OSBPL10, LMX1B, KMT2B, ZNF471, RAC1, CDKN1B, KDF1, DNAJC11, OR4D5, ZMYM3, HOXB7, CSMD3, CHD8, ZNF233, CFAP58, SETD2, OR4A15, ABL2, SMARCA1, OR4N2, C12orf42, LSM11, NRIP1, MORC4, IDH2, RGS16, GNAS, CYP7B1, STK26, SMTN, RASA1, MSRB3, AGBL5, ATAD2, TNNT2, AMOT, LIN7A, PLCL1, MAPK1, SF3B1, JAK1, LNP1, PGR, COL4A4, EEF1A1, RUNX2, MEPCE, ATRX, ZNF180, ARHGAP35, HNRNPUL1, PLEKHA5, SIN3A, PPP2R2A, MEX3D, NFE2L2, PPP2R2B, SMARCA4, SRSF4, NTM, PIK3R1, SLC6A13, PNISR, TNRC6B, GTPBP4, ZNF660, ASXL2, GPS2, HTR1E, COL11A1, FAT1, ARID1A, COL19A1, FAM171B, LARP4B, ATRNL1, TAF1, IQCJ-SCHIP1, CCDC66, CLDN5, MAP3K1, LZTR1, RB1, CDK12, KMT2D, NSD1, IFNGR1, TSHZ3, ASB11, ABCB5, ZNF727, ASXL1, GIGYF2, BCL9, CNOT4, ZBTB20, EP300, ZFP36L1, KRAS, JPH1, OR13D1, ADA2, FOXA1, STOML1, NRAS, TUSC3, VPS13C, GPRIN1, CDKN2A, IRF2, VHL, CBFB, ANGPTL6, PLAAT1, POU4F1, NIPBL, VWA8, RIF1, ZC3H13, FFAR2, A1BG, EGFR, GATA3, CA13, OR2T35, UPF3A, WNK3, MLH1, GOLIM4, NF2, DDX50, APC, RBM46, CCDC73, TYW3, EIF1AX, GNAI2, GCC2, PACRG, DARS1, HS6ST1, AK9, NF1, UPF2, CUL3, RBM10, MAPT, ALDH8A1, NPHS2, RBP1, PCGF2, ZBED2, PPM1D, ATM, ARMCX3, KIT, CDKN1A, CYLD, MRTFA, MSL3, BCL9L, ACTL6B, CX3CL1, ABCB1, CD58, TP53BP1, LCA5L, PPP6C, RAB6B, CASP8, TTK, KDM6A, SMAD4, STK11, ADH4, AHDC1, COL8A1, KMT2C, SP3, MIS12, CNOT9, BRCA1, TP63, TSLIG3C, DUSP16, UBE2J2, PDZRN4, RHEB, FLT3, ZNF211, PPIG, MYBL1, SPRR3, ZNF814, NAA15, JMJD1C, EGR1, DDX3X, CHD4, AMY2A, ZNF862, STAU2, U2AF1, LUC7L2, MGA, B2M, INMT
